Paper: PMC6177412
Source: Rummagene, which extracts columns of genes from supplementary tables. Genes are given as human symbols even where the study used another organism, and not in the table's order.

Column: 41598_2018_Article_33239.nxml--ENSEMBL_GENE_ID
Caption: revealed that the up-regulated DEGs by CHI3L1 overexpression were significant enriched in cellular component GO:003198**2**  The list of 27 up-regulated DEGs by CHI3L1 overexpression involved in GO term vesicle (GO:0031982) by cellular component gene ontologyENSG00000185567ENSG00000124942ENSG00000123384ENSG00000158195ENSG00000090861ENSG00000126001ENSG00000133048ENSG00000197102ENSG00000146648ENSG00000196924ENSG00000136068ENSG00000105220ENSG00000089597ENSG00000044574ENSG00000180573ENSG00000197081ENSG00000146674ENSG00000161638ENSG00000183853ENSG00000102144ENSG00000183255ENSG00000185624ENSG00000167004ENSG00000142949ENSG00000116260ENSG00000198431ENSG00000152291
Genes (27): AARS1, AHNAK, AHNAK2, CEP250, CHI3L1, DYNC1H1, EGFR, FLNA, FLNB, GANAB, GPI, H2AC6, HSPA5, IGF2R, IGFBP3, ITGA5, KIRREL1, LRP1, P4HB, PDIA3, PGK1, PTPRF, PTTG1IP, QSOX1, TGOLN2, TXNRD1, WASF2

Column: 41598_2018_33239_MOESM1_ESM.docx-1-
Caption: in both cell lines suggesting a cell-type specific effect of CHI3L1’s action (Supplementary Table **S2**)  Supplementary Tables and Figures
Genes (69): AARS1, AHNAK, AHNAK2, CASP9, CEP250, CHI3L1, COL7A1, COX7B, CSE1L, CTSZ, DDX17, DYNC1H1, EDN2, EGFR, ERRFI1, FASN, FBLN1, FLNA, FLNB, FSTL4, GANAB, GPI, H2AC6, HAT1, HNRNPA2B1, HP1BP3, HSP90AA1, HSPA5, HSPH1, IFITM2, IFITM3, IGF2R, IGFBP3, ITGA5, KIRREL1, KMT2D, LAMA5, LOXL2, LRP1, NCAPD2, NFE2L1, NR4A1, NUCLEOLIN, P4HA1, P4HB, PDHA1, PDIA3, PGK1, PTPRF, PTTG1IP, QSOX1, RPL23A, SLC39A7, SRRM2, SSR4, STAT5B, TGOLN2, TIMP1, TLN1, TM4SF1, TOB1, TUBG1, TXNRD1, UQCRB, USP40, VMA21, VMP1, WASF2, ZC3H15

Column: 41598_2018_33239_MOESM1_ESM.docx-1-1
Caption: in both cell lines suggesting a cell-type specific effect of CHI3L1’s action (Supplementary Table **S2**)  Supplementary Tables and Figures
Genes (71): AARS1, AHNAK, AHNAK2, CASP9, CEP250, CHI3L1, COX7B, CSE1L, CTSZ, DDX17, DYNC1H1, EDN2, EGFR, ERRFI1, FASN, FBLN1, FLNA, FLNB, FSTL4, GANAB, GPI, HAT1, HNRNPA2B1, HP1BP3, HSP90AA1, HSPA5, HSPH1, IFITM2, IFITM3, IGF2R, IGFBP3, ITGA5, KIRREL1, KMT2D, LOXL2, LRP1, MT-ATP6, MT-CO1, MT-CO2, MT-CO3, MT-CYB, MT-ND2, MT-ND4, MT-ND6, NCAPD2, NFE2L1, NR4A1, NUCLEOLIN, P4HA1, P4HB, PDHA1, PDIA3, PGK1, PRRC2B, PTPRF, PTTG1IP, RPL23A, SLC39A7, SRRM2, SSR4, STAT5B, TGOLN2, TIMP1, TM4SF1, TOB1, TUBG1, TXNRD1, USP40, VMA21, WASF2, ZC3H15
